Paper: PMC11655777
Gene lists read by software from the paper's tables and supplementary files (Rummagene). Names were converted to human gene symbols, whatever the organism studied; row order is not kept.

Column: 12672_2024_1667_MOESM1_ESM.xlsx-Sheet1-Unnamed_2
Genes (5): GAPDH, HMMR, MYCN, SPP1, TYMS

Column: 12672_2024_1667_MOESM3_ESM.xlsx-Sheet1-Unnamed_5
Genes (29): ALAS1, ALDH5A1, AMD1, APCS, ATG12, BATF, BIRC5, CAT, CSNK2A2, CXCL8, CYP3A5, DAB2, EHHADH, ENG, GLP1R, GOT2, KLRB1, LGALS3, MFN1, MSC, OPTN, PGAM5, PRDX1, SLC27A5, SPP1, SQSTM1, STC2, TOMM22, TOMM5
